Paper: PMC7858140
Gene lists read by software from the paper's tables and supplementary files (Rummagene). Names were converted to human gene symbols, whatever the organism studied; row order is not kept.

Column: MOL2-15-623-s009.doc-0-Gene_name
Caption: or 2−ΔΔCt method. All samples were processed in triplicate. Primers are listed in Table **S1**  Table S1. Primers used for circRNA and gene expression analysis  Click here for additional data file
Genes (27): GAPDH, PCDHA8, BAMBI, TSPAN10, KIF26B, BCAM, MMP24, FRAS1, ANGPTL4, PXDN, SLAMF9, SRPX, ADAM8, COL13A1, FGFR1, LAMA5, DGCR8, TGFB3, FN1, FLRT3, ADAMTSL2, NRP1, LYPD3, SCUBE3, CD36, ALPL, RASSF8
